Paper: PMC8965104
Gene lists read by software from the paper's tables and supplementary files (Rummagene). Names were converted to human gene symbols, whatever the organism studied; row order is not kept.

Column: ijgm-15-3375.nxml--Description
Caption: that of the majority of monocyte, TAM, M1 and M2 macrophage markers in STAD (**Table 1**)  Correlation Analysis Between TGFBR1 and Relate Genes and Markers of Monocyte, TAM, and Macrophages in GEPIATumorRMonocyteCSF1RTAMCD68IL10M1MacrophageIRF5PTGS2M2MacrophageVSIG4MS4A4A
Genes (8): CD68, MS4A4A, CSF1R, STIM1, VSIG4, IL10, PTGS2, IRF5
